Paper: PMC9434124
Source: Rummagene, which extracts columns of genes from supplementary tables. Genes are given as human symbols even where the study used another organism, and not in the table's order.

Column: Table_2.docx-0-Gene
Caption: pathways. We also drawn the same conclusion with the “Xcell” algorithm, as shown in **Supplementary Figure 2**  Correlation between CARS and tumor-infiltrating immune cells calculated by Xcell. Heatmap of tumor-infiltrating immune cells among low- and high-risk groups in TCGA (A) and CGGA (B) cohorts. Difference analysis of tumor-infiltrating immune cells, immune scores, and stromal scores in the TCGA cohort (C) and the CGGA cohort (D). ns, not significant; * P < 0.05; ** P < 0.01; *** P < 0.001; **** P < 0.0001  Click here for additional data file
Genes (5): CDKN2A, DLAT, DLD, FDX1, MTF1

Column: Table_1.docx-0-Gene
Caption: toll like receptor signaling pathway were significantly activated in WHO 2/3 glioma tissues ( **Supplementary Figure 1**)  Gene Set Enrichment Analysis (GSEA) of CARS  Click here for additional data file
Genes (10): CDKN2A, DLAT, DLD, FDX1, GLS, LIAS, LIPT1, MTF1, PDHA1, PDHB
